Paper: PMC8130372
Source: Rummagene, which extracts columns of genes from supplementary tables. Genes are given as human symbols even where the study used another organism, and not in the table's order.

Column: 12967_2021_Article_2876.nxml--Gene
Caption: insensitive subset that were not found in any patients in the supersensitive subset (Table **5**)  Differentially altered genes found between patients supersensitive and insensitive to RTCDKN2AFAT1TNFAIP3HNF1ASPTA1CASP8NOTCH2MAP3K1KLHL6MAP3K13SOX2BCL6BRCA2BRD4ESR1GPR124GSK3BMLL3PIK3CBPRKCISNCAIPSUFUTERCTIPARPZNF703
Genes (24): ADGRA2, BCL6, BRCA2, BRD4, CASP8, CDKN2A, ESR1, FAT1, GSK3B, HNF1A, KLHL6, KMT2C, MAP3K1, MAP3K13, NOTCH2, PIK3CB, PRKCI, SNCAIP, SOX2, SPTA1, SUFU, TIPARP, TNFAIP3, ZNF703
